Paper: PMC12719038
Gene lists read by software from the paper's tables and supplementary files (Rummagene). Names were converted to human gene symbols, whatever the organism studied; row order is not kept.

Column: main.nxml--Abbreviation
Genes (11): OPN1MW, TRPA1, AKT1, EREG, MAP1LC3A, HMOX1, ROS1, CUL3, LAMP2, KEAP1, PDK1
